Gene lists read by software from the paper's tables and supplementary files (Rummagene). Names were converted to human gene symbols, whatever the organism studied; row order is not kept.

Genes (35): TYROBP, CST7, KLRK1, FCRL6, IFNG, C1orf162, EMP3, NKG7, PLEK, ARL4C, SPON2, TGFBR3, KLRD1, S1PR5, SAMD3, FCGR3A, CD300A, PLAC8, EFHD2, BIN2, KLRF1, GNLY, C1orf21, SORL1, RIPOR2, GZMA, S1PR1, PRF1, CCND3, FGR, GZMB, CTSW, STK38, CX3CR1, FGFBP2
Column: 41698_2024_509_MOESM1_ESM.pdf-7-Cytotoxic_signature

Genes (24): CD3D, CD5, CD3E, TNFRSF18, ITGAE, IZUMO1R, ENTPD1, IL10, IL2RA, CD4, LGALS1, CTLA4, IL12A, FOXP3, SELL, TGFB1, TNFRSF4, LRRC32, STAT5B, NT5E, LAG3, CD3G, EBI3, STAT5A
Column: 41698_2024_509_MOESM1_ESM.pdf-7-Treg_signautre

Genes (33): LY6D, RPS14, RPL34, CD74, RPL10A, RPS8, RBP1, RPS6, VIM, COL3A1, MGP, TPT1, RPL24, RPS13, RPL11, S100A8, RACK1, PFDN5, GSTM3, COL1A2, RPL21, RPS18, RPL4, RPL9, RPLP0, DAPL1, SPARC, FNTA, S100A9, RPL12, TIMP1, RPL6, FABP5
Column: 41698_2024_509_MOESM1_ESM.pdf-12-Unnamed_0

Genes (30): TMCO1, LGALS1, CREG1, MT1E, RPL26, COL1A1, PKM, GSTO1, RPL29, APOC1, KRT15, RPS2, RPL17, MT-ND3, GPX4, SMIM19, CIRBP, EEF2, ACTG1, RPS17, APOE, UPK1B, S100A6, MIB2, VDAC3, F11R, S100A11, EFNA1, S100A10, RPL18
Column: 41698_2024_509_MOESM1_ESM.pdf-13-RPLP1

Genes (36): ATP1B1, YWHAZ, PTMA, H1-10, CD47, SOX2, PRDX6, ZNF706, YWHAQ, PERP, PABPC1, RAC1, GLUL, DEK, CLDN1, SDC1, RND3, KDELR2, RPS7, DSP, BTG2, CDKN2A, SGK1, FGFBP1, IGFBP2, HES1, RNF7, CBX3, EPCAM, MAL2, UCHL1, ATP1B3, ELF3, ANXA1, CLDN4, RAP2B
Column: 41698_2024_509_MOESM1_ESM.pdf-14-MPC2

Genes (35): OS9, VMP1, CDK4, R3HDM2, IFI27, DSTN, TMED2, DSG3, KRT6A, CEBPB, KRT17, DSC3, SNRPD1, PRNP, CTSC, NXPH4, KRT6B, APLP2, TSFM, PPDPF, SCD, DDIT3, CHMP4B, DSC2, DCTN2, DSG2, YBX3, MGST1, CES1, TXNRD1, SUMO2, ZFP36L1, SHMT2, KRT19, CRYAB
Column: 41698_2024_509_MOESM1_ESM.pdf-15-SET

Genes (34): LMNA, CXADR, CYCS, H2AZ2, COXFA4, MYC, KLF5, ZCRB1, LSM5, SDC4, LYPD3, RPA3, PPP1CB, PFN2, GJB6, CEBPD, KLK11, RPS4Y1, C19orf33, SPINT2, CCNL1, ATF3, COX17, DDIT4, BRI3, FXYD3, GPX2, NTRK2, BNIP3, GPNMB, PCNA, ARPC5, SLC2A1, CLU
Column: 41698_2024_509_MOESM1_ESM.pdf-16-BST2

Genes (38): MT1X, BTG1, FGFBP2, SLC25A6, ADM, ZFP36, TNFSF10, H2AZ1, IFI6, CD9, KRT13, TM4SF1, JUN, CLEC2B, KRT8, PTGR1, GSN, AKR1C1, FOS, DBI, SPP1, SAT1, SOX4, ACTB, SRP9, NDRG1, ISG15, SNRPB, UBE2S, PSMA2, MT-CO1, SPRR1B, FTL, KRT16, TXN, JUNB, IGFBP3, ITM2B
Column: 41698_2024_509_MOESM1_ESM.pdf-17-CXCL14

Genes (19): C2, KRT19, MT-ND2, KRT15, S100A1, MT-ND1, LY6D, MT-ND4, MRPL2, KRT17, CSTB, MT-ND3, DAPL1, FTH1, MT-ATP6, FABP5, FTL, C3, HSPB1
Column: 41698_2024_509_MOESM1_ESM.pdf-19-gene

Genes (18): GSTP1, PRDX1, UBC, RPS7, RPL32, MT2A, RBP1, FXYD3, PGD, TXN, CTSD, CSTA, BTF3, GPX2, SFN, RPL8, RPL5, RPS3A
Column: 41698_2024_509_MOESM1_ESM.pdf-20-1

Genes (20): RPL27, AP2M1, BNIP3, APOE, SPRR3, CTSB, APOC1, RPL14, RPS16, MT1E, NQO1, RPL39, KRT5, RPS20, RPS19, NUPR1, CBR1, CLTB, GSTO1, RPSA
Column: 41698_2024_509_MOESM1_ESM.pdf-21-Unnamed_0

Genes (15): RPL31, TYMP, RPL17, RPL23, KRT6A, MGP, TSPO, SPP1, GSTA4, PTMA, ADH7, ADIRF, UPK1B, RPL29, LMNA
Column: 41698_2024_509_MOESM1_ESM.pdf-22-ATP1B_3

Genes (13): CFL1, PGK1, KRT16, ENO1, IFI27, TKT, CD74, DBI, SUB1, HLA-B, LDHA, DDIT4, ITM2B
Column: 41698_2024_509_MOESM1_ESM.pdf-23-1

Genes (100): ADORA2A, ADAMTS7, ADAM11, ACTBL2, ADAP2, COQ8A, ADD2, ACTA2, ADCY1, ADGRG2, ADAMTSL3, ADAMTS5, ADAR, ADAM19, ADAP1, ADAM9, ADCY2, ADGRF5, ADCYAP1, ADH4, ADCY7, ACSS1, ADIPOQ, ADGRL3, ACTR10, ADAM33, ACVR1, ACVR2A, ADCY5, ADGRG4, ADAMTS19, ADGRA2, ACTG2, ACYP1, ADAMTS3, ACVRL1, ADAMTS1, ADM5, ADIRF, ADD1, ADGRB2, ADAM23, ADH1B, ACSS3, ADAM28, ACSS2, ADH1C, ADGRG6, ACSL6, ACTR3B, ADCYAP1R1, ADGRL2, ACVR1C, ADAMTS12, ADAM10, ADORA3, ACTR3, ADK, ADAMDEC1, ADORA2B, ADM2, ADAM32, ADHFE1, ACTR5, ADM, ACTR3C, ADAMTS4, ADAM20, ADH5, ADCY4, ADAMTS2, ADGRB3, ACTL8, ADAMTS17, ACTC1, ADAMTS10, ADGRL4, ADAMTS9, ADGRE2, ACYP2, ADAMTSL5, ACTN1, ADH1A, ADGRG1, ADD3, ADAMTSL1, ADGRL1, ADAM17, ACTR2, ACSM5, ACSM1, ADCK5, ADCY6, ACTL6A, ACSM3, ADAM8, ADAMTS18, ADGRG5, ADAMTS16, ADI1
Column: 41698_2024_509_MOESM1_ESM.pdf-31-ACSL5

Genes (98): ALDH4A1, AKNAD1, ADRB2, AGO2, AGBL4, AGO3, ALDH8A1, ALDH2, ADRA1A, AHCY, AGTR2, ALG12, AHRR, AK5, AKT3, AKR1E2, AGAP3, ADRA1B, ALG1, TLE5, ADRA2C, AK7, ALDH1L1, ADRA2A, AKIRIN1, AHSG, AGTRAP, ADRA2B, AGBL5, ALDH1A3, AIG1, AHDC1, AEN, AJAP1, ALDH6A1, ADSS2, AK3, AKAP6, AHSP, AKR1B1, ADRM1, AGMO, AHNAK2, ALB, ALG13, AGPAT4, AGPAT5, AGRN, AGTR1, AJUBA, ALAS2, AGAP2, AHCTF1, ALDOB, AFAP1L2, AHNAK, AKIRIN2, ALAD, AGAP1, AIMP2, AGAP9, AIM2, AKAP3, ALDH16A1, ALDH1A2, AKR1C1, ALDH3B1, AFF1, AKR1C4, AKNA, AFF3, AGPAT3, AK2, AHCYL1, ALDH1B1, ADTRP, AKAP1, AGT, ALDH1L2, ALDH18A1, AKAP5, ALDH3A1, AEBP1, ALG10, ALG10B, AKTIP, AKAP7, ALDH1A1, AHSA1, AGA, AGMAT, AKAP12, AGPS, CRYBG2, ADRA1D, AK9, AKAP11, AGO4
Column: 41698_2024_509_MOESM1_ESM.pdf-32-ADPRH

Genes (100): ANKK1, ANKMY1, ALG5, ANKLE2, ANLN, ANKRD44, ANK1, ANKRD46, ANKRD22, ALPI, ANGPTL7, ANKRD36B, AMER1, ANG, ANGPT1, ANKDD1A, FLACC1, ANGPTL1, AMMECR1L, ANKRD50, ANKRD13A, ALOXE3, ANKRA2, ANKMY2, ANKRD9, ANGPTL8, ANKDD1B, ANKRD55, ALPK1, ANKAR, AMBRA1, ANKRD13D, AMIGO2, ANKRD10, ANAPC4, AMOT, AMPH, ANAPC16, AMIGO1, AMT, AMD1, ALOX5AP, AMY2B, ALPP, ANGPT2, ALKBH1, ALOX12B, ALKBH2, ANO4, AMIGO3, ANGEL2, ANKRD65, ANKRD12, ANKRD6, ANAPC10, CATSPERT, AMMECR1, AMOTL2, ALS2, ALYREF, ALK, ANKRD52, ALKBH7, ANKRD18A, AMFR, ANGPT4, ALMS1, ANGPTL2, ANO1, ALPK3, ANKRD11, ANKS1B, ALLC, ANGPTL5, ANKRD35, AMBP, ANKRD33B, ANKRD53, AMH, AMPD2, ANKRD23, ANK2, ANKS1A, ALPL, ANAPC13, ANO2, ALX1, ALG8, ANKRD39, ANKS6, AMZ1, ALPG, ANKRD18B, ANKRD29, ANKRD60, ANKRD13B, ANKRD27, ANAPC1, ANKIB1, AMHR2
Column: 41698_2024_509_MOESM1_ESM.pdf-33-ALG3

Genes (100): APOBEC3D, ARHGAP11A, AQP6, ARFGAP3, APOE, APEX2, APOBEC3F, ARHGAP1, AREG, AQP5, ARFGEF2, ANO7, AP1S1, APOBEC3B, APLF, APEH, AQP7, ANXA6, APBB3, ANOS1, ANTXR2, AQP2, ARC, AR, APOL6, AP1S3, ANXA2R, ARCN1, APOL2, ANP32E, AQR, ARFIP2, ANO9, AOC3, ARHGAP15, ANXA10, APOBEC3G, APPL2, APOC3, ARAP3, APPBP2, APOB, APLNR, AP1G2, AP3S1, ANXA9, APOBR, APH1B, APOBEC3H, ANTXR1, AP5B1, APRT, APOL3, AP1M2, ARHGAP19, AP2A2, ANTXRL, AP5M1, APBB2, AP4S1, ANXA8L1, APOL1, ARF3, ARGLU1, APPL1, APOC1, APAF1, APCDD1L, ANPEP, ARHGAP11B, ARFGAP1, AP3M2, AQP1, ARHGAP18, APLP1, AP3D1, ANXA11, APBB1, APC, AQP3, APOA2, APOD, ARHGAP10, AP4E1, AP2B1, APLN, ARFGEF3, ANP32A, AQP9, ARFRP1, APCDD1, AP3M1, APOO, AOAH, ANXA3, ANXA8, APBA1, APBB1IP, AOX1, APOL4
Column: 41698_2024_509_MOESM1_ESM.pdf-34-ANO5

Genes (99): ARMC12, ARPC2, ARL5A, ARHGAP30, ARL14EP, ARMCX2, ARL15, ARMCX4, ASB1, ARHGEF18, ARHGEF10L, ARHGEF28, ASAH2B, ARSL, ARSA, ARHGAP44, ARL6IP4, ARHGAP4, ARPP21, ARHGEF26, ARID4A, ARHGAP31, ARMC6, ARHGEF6, ARHGEF4, ARRB2, ARSG, ARHGEF3, ARHGAP25, ARHGEF35, ARHGEF7, ARHGAP26, ARID2, ARHGEF9, ODAD2, ARID3B, ARHGEF37, ARMC2, BMAL2, ARMCX1, ARHGAP6, ASB2, ARHGAP42, ARL2BP, ARL4A, ARHGEF5, ARHGEF39, ARHGAP9, ARHGEF33, ARHGAP5, ARHGEF25, ARL10, ASB9, ARHGAP39, ARRDC4, ARID5A, ARL4C, ASB15, ARSD, ARID1B, ARHGEF16, ARX, ASB16, ART4, ARRDC3, ARVCF, ARPIN, ARPC5L, ARHGAP33, ARMC9, ASCC1, ARNT2, ARL5B, ARHGEF19, ARHGDIB, ARSJ, ARHGEF15, ART1, ARRDC2, ASB7, ARID3A, ARL6IP5, ARL13B, ARHGEF40, ARID5B, ASAH1, ARL11, ARHGAP24, ARL9, ARSI, ARPP19, ASB6, ASB8, ARL2, ARL6, ARSB, ARL4D, ARHGEF17, ARRDC1
Column: 41698_2024_509_MOESM1_ESM.pdf-35-ARHGAP20

Genes (99): ATP1B1, MT-ATP8, ATG2A, ATP10D, ATRIP, ASTN1, ASGR2, ASCL2, ATP2C2, ATG2B, ATP5F1C, ATL1, ASIC3, ATOH8, ATP6V0E2, PGGHG, ATF7, ATP5MC1, ATAD5, ATP2B1, ASF1B, ATP6V0D2, ATF7IP, ATP6V1C1, ASIC1, ATAD2, ATF5, ATG9A, ATP2B4, ASRGL1, ATF7IP2, ATG14, ATXN3, ATP11A, ATP1A1, ATP1A2, ATXN1, ATPAF1, AUNIP, INTS13, AUH, ATAD3C, ATAD3B, ATRN, ATG101, ATXN7L1, ATP10A, ATF2, ATP1A4, ASPM, ATAD3A, ATP8B2, ATIC, ATRNL1, ASXL2, ATP7A, DMAC2L, ATL3, ATP6V0A4, ATXN2L, ATP8B1, ATP6V1A, ASS1, ATP1B2, ASPN, ATF1, ATOH7, ATP7B, ATF4, ASPA, ATG4B, ATP5ME, ATP9A, MT-ATP6, ATG16L2, ASGR1, ATP8A1, ASXL1, ATP13A1, ASPRV1, ASMTL, ATRAID, ATP2B2, ATP1B3, ATP8A2, ATXN7L3, ASZ1, ASPHD2, ATR, ATP8B4, ASXL3, ATP8B3, ASPHD1, ATP2C1, ATG10, ASTN2, ASNSD1, ATP6V1G2, ATP13A4
Column: 41698_2024_509_MOESM1_ESM.pdf-36-ASCC3

Genes (100): AVPR2, BCL2L13, BCAN, B3GNT9, BCL2L15, B3GAT1, B2M, BBOX1, BBS7, BCR, AVEN, B4GALT3, AVL9, B4GALNT1, BACH2, B3GNT3, BEGAIN, BDKRB2, BEND5, BCAM, BCOR, BCL9L, B3GALNT1, BECN1, BAHCC1, BCL11B, BCHE, BACE2, BCL7B, BARX1, BCKDHB, BEND3, AXIN2, BCL9, BAZ2B, AXL, BAIAP2L1, B3GNT6, BASP1, BACH1, BCL6, BAIAP2L2, BAZ1B, BAALC, BCL2L2, BAIAP2, BBOF1, AURKB, BBS5, B4GALT1, BAZ2A, BBS2, B4GALNT4, BCL2L12, BANK1, B3GNT8, BDH2, BAG3, BCAP29, B4GALNT2, B3GALT6, B3GNT5, BCAS3, BBX, BBS1, B9D1, BATF2, B4GALT4, AZI2, B4GALT2, BAHD1, QTGAL, B3GALT2, BATF3, AVIL, BCAS2, BAZ1A, B4GALT5, BCL7C, BATF, BCCIP, B3GNT7, BANF1, BCO2, AVPR1A, B4GALNT3, BEND7, BCL6B, AVPI1, AXIN1, BCAT1, B3GNT4, BARD1, BEAN1, AZIN2, BCAR3, BAK1, BCL2, BCAS1, AZGP1
Column: 41698_2024_509_MOESM1_ESM.pdf-37-AURKA

Genes (100): BSG, BMP6, BICDL1, BPNT1, BROX, BIVM, BHMT2, BICC1, BET1, BMPR1A, BST1, BOP1, BTG1, BLNK, BNIP1, BRD9, BRINP2, BMF, BTD, ABTB3, BLM, BLVRA, SAMTOR, BNIP3, BIRC7, BTG2, BRINP1, BPI, BLOC1S3, BIN2, BLK, BMP8B, BSN, BTN3A3, BMP4, BRMS1, BTN3A2, BPHL, BIRC5, BORCS7, BIN1, BTBD3, BRCC3, BFSP1, BSDC1, BMP3, BEST3, BRIP1, BNC1, BRWD3, BID, BHLHE22, BMP2K, BRCA2, BRD2, BMX, BTBD2, BMP2, BNC2, BEX1, BMPR2, BHLHE40, BRCA1, BRSK1, BTRC, BEX2, BGN, BTBD19, BOC, BRIX1, BMP1, BRD1, BST2, BTNL9, BEX5, BRMS1L, BIK, BMPR1B, BRPF1, BIRC3, BRSK2, BIRC6, BMPER, BRI3BP, BEX4, BTN3A1, BMS1, BRINP3, BMP5, BRD3, BTN2A1, BRAT1, BTC, GPRASP3, BORA, BTN2A2, BRK1, BTLA, BHLHE41, BTBD6
Column: 41698_2024_509_MOESM1_ESM.pdf-38-BEST1

Genes (93): CSTPP1, C16orf89, BZW2, ZSWIM9, HROB, DGLUCY, C1QTNF9B, PEAK3, C1QA, C19orf38, INSYN1, RMC1, CLBA1, C16orf54, C11orf21, RIOX1, C19orf12, C1QL1, C18orf54, C14orf93, VSIR, MOSMO, MICOS13, KICS2, TEKTIP1, MTNAP1, C1QTNF1, TEDC2, C18orf32, REX1BD, CFAP68, EPOP, SPRING1, UQCC6, TEDC1, TRIR, C19orf33, ARMH4, C11orf68, RUSF1, ZFTA, C1GALT1C1, MTRFR, C19orf73, SHFL, C14orf132, CLMB, DORIP1, C1QB, C17orf107, C17orf100, C1QTNF9, C1QBP, PRMT2IP, POU2AF2, C11orf24, SPMIP5, C11orf96, BYSL, PIERCE2, ARMH3, C11orf86, POPDC1, C1QC, VPS35L, C10orf105, C1R, LCOR, C14orf180, SPINDOC, IFTAP, C1QTNF7, HDIP1, BZW1, C1QTNF2, DEPP1, C1QTNF3, ERG28, C15orf61, CFAP300, C1QTNF6, C19orf18, C12orf57, UQCC4, BUB3, C11orf71, C16orf86, BUB1B, CABCOCO1, TMEM273, LRMDA, C1QL4, CDIN1
Column: 41698_2024_509_MOESM1_ESM.pdf-39-BUB1

Genes (88): FIRRM, C1orf74, CEP15, C6orf163, FSAF1, AIRIM, C2CD4C, C4BPA, C2CD4B, C7, C5orf34, SNORC, INTS15, C2CD5, C1orf54, RTL10, FAM241A, CYREN, RHEX, C5, C5AR2, CFAP298, AKAP19, MISO1, C1orf122, DNAAF9, DEMA1, C1orf115, C6, C6orf141, FNDC11, PEX39, C21orf58, C1orf21, C3orf22, CFAP90, C20orf96, C6orf120, MRNIP, C2CD3, MACIR, C22orf39, PPDPFL, DIPK2A, FNDC10, CFAP410, C1orf159, INAVA, C21orf91, C4orf50, GATD3, C8orf33, C5orf22, RAB5IF, C2CD2L, SPMIP4, C1orf116, C5AR1, C20orf202, C6orf89, C5orf46, CZIB, C1orf226, C3orf70, C3orf52, C2orf81, C4orf46, C3orf38, MTRES1, ECRG4, PGCKA1, SMIM29, ARLN, CPLANE1, SHLD1, C2orf42, C3orf18, C2CD2, C4BPB, C1S, C3AR1, C5orf15, C1orf162, C3, C2orf76, RRM2, C1orf50, MAB21L4
Column: 41698_2024_509_MOESM1_ESM.pdf-40-C1RL

Genes (97): CAND2, CAPN3, VXN, CALD1, CABP4, CAMK2D, C9orf85, CAPN11, CALU, CACNA1B, CADM3, CALR, CAPN5, CAPNS1, CAMK1, CAPN1, CAPRIN2, CA12, CALB2, CAPN6, QNG1, CAPZA1, C9orf153, CACNA2D2, CADM1, CABP7, CALCOCO2, C9orf72, CAP2, CAND1, CA1, CALM1, CAMK2N2, CACNB4, CA13, CAMK2B, CAMSAP3, CA4, CARD10, CA2, CAMLG, CAMK4, CAMTA2, AOPEP, CANX, CAPG, CAMTA1, CADM2, CAPRIN1, CALCOCO1, CAMK1D, CACNB2, CACNA2D4, CACYBP, CADPS, TMEM250, CAMSAP1, CAPN10, CACNA1C, CAAP1, CAMKK2, C8orf88, CACNA1F, C9orf152, CALM3, CALCRL, CA9, CAMSAP2, CACNA1D, PAXX, CAMP, CAPS, C9orf40, CADPS2, CAB39L, CANT1, C8orf82, PIERCE1, SHOC1, CALN1, CABP1, CAMKK1, CACNA1A, CACNG4, CABYR, CAD, CALHM2, CALHM3, CABLES1, CAPN15, CACNA1G, CABLES2, CALB1, C8orf48, CA11, S1PR3, CAPS2
Column: 41698_2024_509_MOESM1_ESM.pdf-41-C8orf34

Genes (98): CBX8, CARTPT, CCDC184, CCAR1, CATSPERG, CCDC142, CAST, CASP9, CCDC110, CARD14, CARD16, CCDC149, CCDC134, CCDC13, MCUB, CCDC120, CARF, CCDC159, CARM1, GOLM2, CCDC102A, CASP12, CAT, CARD6, CBARP, CBX2, CARNS1, CBX5, CCDC174, CCDC158, CBR4, CCDC171, CARD9, CASQ2, CBLN3, CARHSP1, CARD8, CASC3, CBX4, CBL, CC2D2A, CCDC138, CBLN1, CCDC154, CASP8, DNAAF19, CASP3, CASP2, CASD1, CBR3, YJU2B, CCDC170, CCDC136, CASP10, CCDC181, CARS2, CBX7, CCAR2, CASP1, CARMIL3, CASP14, CCDC106, CCDC18, CATSPER1, CCDC117, CATSPER3, CARNMT1, CCDC121, CFAP263, CARD19, ZNG1A, CC2D2B, CCDC178, CASKIN2, CAV1, CCDC152, CBLN2, CCDC15, ZNG1F, CCDC141, CCDC177, CCDC146, CBX3, CCBE1, CAV2, CBX1, CCDC137, CCDC150, CCDC102B, CASS4, CBY1, CASQ1, CBR1, KNL1, CBX6, CCDC17, VMA22, CCDC107
Column: 41698_2024_509_MOESM1_ESM.pdf-42-CARD11

Genes (100): CCDC40, CCDC22, CCND2, CCNF, CD14, CCL21, CCDC191, CCNK, CCL1, CCT6A, CCT7, CD164, CCDC42, CCR1, CD163, CCDC77, CCSAP, CCNB3, CCDC190, CCDC71L, CCNA2, CCNE1, CCNL2, CCDC85A, IHO1, CCT5, CCR6, CCL28, CCDC89, CCDC85C, CCDC69, CCDC88C, CCDC80, CCIN, CCNO, CCNG2, CCDC43, CCDC74A, CCT8, CCDC7, CCR5, CCNE2, CCNB1, CCDC93, CCL23, CCDC51, CCDC78, CCDC92B, CCT3, CCNT1, CCL2, CCL16, CCL18, CD109, CCL3L1, CCNB1IP1, CCDC24, CD180, CCDC81, CCDC50, CCDC90B, CCT6B, DRC2, CCM2L, CCDC39, CCL7, CCL5, CCNT2, CFAP119, CCP110, CCND3, CCDC34, CCDC68, CCDC3, CCDC92, CCDC28A, CCR7, CCDC30, CCDC8, CCL8, CCT2, CCDC188, CCDC88A, MIX23, CCR2, CCNDBP1, CCSER2, CCDC61, CCT4, CCL20, CD163L1, CCNI, CCDC86, CCNB2, WASHC3, CCRL2, CD151, CCDC62, CCDC66, CCL19
Column: 41698_2024_509_MOESM1_ESM.pdf-43-CCDC187

Genes (100): CD320, CD93, CD46, CDC20, CD37, CDC27, CD27, CD28, CD59, CDCA2, CD80, CD79A, CDCA8, CD40, CD3D, CDCA5, CD200R1, CD8B, CD276, CD38, POLR1G, CD36, CD52, CD248, CD300C, CD200, CDC6, CD63, CDH19, CD1E, CDCA4, CD79B, CD48, CD300E, CDH12, CD209, CDCP1, CDC42BPA, CD8A, CD96, CDADC1, CD2, CDC25B, CDCA3, CDC42BPG, CD226, CD44, CDC25A, CDC7, CD300LG, CDH2, CD33, CD247, CD302, CD68, CD69, CDA, CD99L2, CDC73, CD81, CD244, CD83, CDH1, CDCA7L, CD47, CD55, CD300LF, CD2AP, CDH13, CD86, CD72, CDC25C, CD207, CD300A, CD274, CD5, CDC45, CD3G, CDC37L1, CD22, CDH11, CD300LB, CD84, CDH16, CDH17, CD53, CDCA7, CD6, CD1C, CD24, CD34, CDC23, CDC123, CD3E, CD7, CDC42EP3, CD74, CD4, CD1D, CDC42EP2
Column: 41698_2024_509_MOESM1_ESM.pdf-44-CD19

Genes (100): CDK7, CDK5RAP2, HDHD5, CPAP, CENPA, CDK6, CDKN2D, CEP85L, CEP97, CENPN, CDK5RAP1, CENPP, CEP126, CDT1, CELSR2, CEP70, CENPI, CDHR1, CELSR3, CEACAM19, CENPU, CDK16, CDH6, CELF2, CDIP1, CELF1, CDKAL1, CEBPZ, CELF6, CENPF, CDKL1, CDK5, CDKN2B, CDH5, CEP131, CEP152, CDNF, CDYL2, CENPW, CEBPD, CEP72, CEP295, CENPT, CDKL2, CENPM, CDK18, CEP135, CDIPT, CDH26, CENPC, TMEM121B, CEP170B, CEP76, CDYL, CDK5R2, CEP57L1, CDO1, CDKN3, CEP68, CDK5RAP3, CELSR1, CENPE, CEP170, CENPH, CDK12, CEP63, CDK4, CDKN1B, CEP250, CDKN2AIP, CEP112, CEP57, CENPQ, CDH23, CDKN2A, CDK2, CELF5, CDR2L, CEP128, CDH3, CDK1, CEL, CDS2, CEP162, CENPO, CEP41, CEACAM7, CDK8, CDK19, CDH8, CEP120, ADA2, CEP44, CDK15, CENPL, CENPV, CEP55, CENPK, CEP78, CEP85
Column: 41698_2024_509_MOESM1_ESM.pdf-45-CDH20

Genes (100): CHMP1B, CHFR, CHKA, CHRNE, CFAP69, CIART, CHMP6, CIDEC, CIITA, CHADL, CHURC1, CGRRF1, CFL2, CHRM1, CHMP1A, CERS4, CIAO1, CH25H, CHEK1, CHAC2, CIDEB, CISD1, CHPT1, CHST8, CIAPIN1, CFAP20, CHST3, CFAP36, CHRD, CHEK2, CHRNA4, CHODL, CFL1, CGREF1, CFP, CHCHD2, CGA, CFAP61, CHRDL1, CFAP45, CGB8, CHDH, CHCHD4, CHSY1, CHIC1, CHD4, CHSY3, CERS5, CFI, CHRAC1, CES4A, CHST6, CFHR1, CHL1, CHRNB1, CHAF1B, CHRNA5, CHN2, CGN, CHUK, NPY4R2, CHRNA6, CES1, CHIT1, CGGBP1, CHST13, CHCHD1, CHML, CHMP4A, CHTF18, CIPC, CHPF, CFLAR, CHST10, CHAF1A, CHORDC1, CFAP97, CHIC2, CHN1, CHAMP1, CHST1, CIRSR, CHRDL2, CERS2, CIB1, CHMP2A, CILP, CHD7, CHRM4, CFAP221, CHD1, CHERP, CHST2, CGNL1, CFH, CFAP70, CHPF2, CIRBP, CHTOP, CIDEA
Column: 41698_2024_509_MOESM1_ESM.pdf-46-CERK

Genes (99): CLDN1, CLEC3B, CLK3, CMPK2, IFT38, CNDP2, CLIC3, CLSTN2, CKB, CMSS1, CNGB1, CKAP5, CLDN11, CNGA1, CLPB, CKS1B, CLASP2, CLSPN, CLEC12A, CLDN10, CLSTN1, CNKSR2, CLEC5A, CLIP3, CKAP2, CLIP4, CLINT1, CLDN9, CLDND1, CLN6, CLCN2, CMA1, CLK4, CLTCL1, CLNS1A, CMC2, CLCA2, CMTM4, CNN1, CLEC10A, CMC4, CLPTM1L, CLDN12, CLOCK, CLEC9A, CITED4, CLEC2D, CLCN7, CIZ1, CMTM3, CLDN4, CLEC11A, CLEC4E, CMTM5, CLN5, CLEC18A, CKS2, CLPP, CNEP1R1, CMBL, CLDN16, CLEC1A, CLDN7, CMTM1, CNN3, CLEC16A, CLDN15, CMTR1, CMTM8, CLCF1, CLUH, CLCN5, CLP1, CLN3, CLEC18B, CLYBL, CLIP2, CLIC2, CLMN, CLDN5, CMTM7, CLTC, CKAP2L, CMC1, CLEC4F, CLEC14A, CLEC7A, CLIC4, CMKLR1, CNNM3, CNNM1, CLEC4A, CKAP4, CLK1, CNIH3, CMIP, CLEC19A, CNKSR1, CLIC6
Column: 41698_2024_509_MOESM1_ESM.pdf-47-CIT

Genes (99): COL18A1, CNTFR, CNPPD1, COPS9, COMMD6, COL10A1, COG7, COBLL1, COMMD5, CNOT6L, COMMD1, COL9A3, COL28A1, COMMD10, COPZ2, COG1, COA4, COL1A1, CNOT10, COG2, COL2A1, POU2AF3, CNR1, CNOT1, COMP, COQ10B, COQ4, COA7, COL15A1, COPB1, COL27A1, COL24A1, CCNP, COPS8, COL8A1, CNTN6, COL21A1, COL6A2, CERT1, COA5, CORO2B, COLEC12, COL1A2, CNTN4, COL6A1, COL4A3, CNTNAP3B, CORO2A, COL4A4, COQ3, COCH, COMMD9, COL16A1, CNOT9, COLGALT2, COTL1, CNPY4, COL7A1, CORO1A, CNOT11, COL5A1, COMTD1, MT-CO1, COL4A2, CNOT8, CNTN3, COL17A1, COASY, COPZ1, COL5A2, COL8A2, COPG1, CNTNAP3, COG3, COL14A1, COL13A1, COPS3, COLQ, COL6A6, COL3A1, CNTN1, COMMD3, COL4A1, CORO6, COL5A3, COL9A2, COL23A1, CNRIP1, COPS4, COPA, COL19A1, COA6, COA3, COL6A3, COIL, COLGALT1, COPB2, CNOT7, CNTN2
Column: 41698_2024_509_MOESM1_ESM.pdf-48-CNNM4

Genes (99): CRYL1, COX7A2, COX7A1, CROT, CRYBG3, MT-CO2, CPA1, CRHBP, CRADD, CPNE6, CSF1, CRIP2, CPD, CRB3, CREBL2, CRBN, CRABP1, CRB1, CREBZF, CPNE4, CREG1, CPEB2, CRIP3, CRCP, CRYGN, CSAD, CPT1A, CRLF1, MT-CO3, CRHR2, COX18, CSE1L, CREB1, CREM, CRLS1, CRTAM, CSF1R, CRISPLD1, CRYM, CSDC2, CRTAP, CPED1, CPA3, CRYBB1, CPSF2, CPQ, CREBRF, CRISPLD2, CRKL, CRELD1, CRYZ, CR1, CRTC3, CRB2, CSF2RB, CRACR2B, CRYGS, CPNE7, CRABP2, CRLF3, CPXM2, CRACR2A, CPXM1, CSAG1, CREB3L3, CP, CPNE5, CPSF6, CPEB4, CREG2, CPLX1, CRYAB, COX6B2, CPS1, CPPED1, CRY1, CRYZL1, CREB3L2, CRY2, CPSF3, CPO, CPA4, COX20, CREB3L1, CPVL, COX4I2, CPOX, CPAMD8, CPE, CPSF4, CRTAC1, CREB3, CREB5, CRAT, CROCC, CRMP1, INTS11, CPB1, CSF2RA
Column: 41698_2024_509_MOESM1_ESM.pdf-49-COX14

Genes (100): CXADR, CTSS, CTXN1, CYBB, RADX, CXCL1, CTNND2, CYB5D2, CXCL14, CTNNAL1, CYGB, CSRNP2, CSTF2T, CXCR4, DIPK2B, CTTN, CTSW, CUL2, CTNNBIP1, CTHRC1, CSTF2, CTSF, CXCR2, CSTF3, CXCL10, CTSD, CX3CL1, CTSH, CTPS2, CUL9, CTR9, CTLA4, CXCL12, BCLAF3, CST6, ZFTRAF1, CXCR6, CSMD2, CYBRD1, CYB5R1, CXXC4, CST3, CXCL2, CTNNA3, CCN2, CXCL16, CYB5R4, CSTF1, CTDSP1, CYB5B, CYB561, CYB5A, CYB5R2, CTSC, CTSK, CSNK2A3, CT55, CSRP2, CSNK1G1, CSPG5, CTSV, CT45A1, CSRNP3, CTPS1, CUBN, TASL, CT83, CSNK2A1, CX3CR1, CTSB, CWC27, CYBA, CST7, CSNK1A1, CXorf38, CT45A10, CSTA, CTH, CTDSPL, CTDSP2, CTDSPL2, CTNNBL1, CYB5R3, CTF1, CTSL, CXCL11, CTSG, CTAGE6, CTCFL, CSNK1G3, CXCL9, CUL4A, CTAG2, CTSO, CSNK1D, CTBS, CSMD1, CSMD3, CYFIP2, CTDP1
Column: 41698_2024_509_MOESM1_ESM.pdf-50-CSK

Genes (100): CYP2C9, CYSLTR2, DBN1, DCP1B, DDAH1, DBT, DCXR, CYTH4, DCBLD1, DDIT3, DARS2, DAAM1, CYP51A1, CYP4X1, DCAF17, DBNDD2, DAD1, CYP26B1, CYSLTR1, DAB2, CYTH2, DCLRE1A, CYP4F3, DCTN4, MT-CYB, DDB2, DCHS1, DDI2, CYYR1, DBF4B, CYS1, CYP4F11, CYTH3, DAB1, CYP2U1, CYP2S1, CYP3A4, CYP3A5, DDC, DCUN1D4, DBF4, DCAF13, DCAF5, CYP20A1, CYTIP, DAG1, CYTH1, DAZAP1, DAP3, CCN1, DCLK1, CYP7B1, DCAF7, DCTN2, CYP2C19, DAGLA, DCAF8, D2HGDH, DCT, DCDC2C, CYP4V2, DCAF4L2, DBNDD1, DDIT4, DBX2, CYP4B1, DBR1, DCAF11, DAGLB, CYP39A1, CYP2R1, CYP2C18, CYTL1, DACT3, DDIAS, DCUN1D5, DAAM2, DACT1, DCLRE1B, DCN, CYP27A1, CYP2E1, CYP4Z1, CYP27C1, DCAKD, CYP2C8, DACH1, CYSRT1, DCUN1D3, CYP4F12, DDB1, DCPS, DCAF15, DCTD, CYP46A1, DCTPP1, DACT2, DCTN3, CYP1A2, DDIT4L
Column: 41698_2024_509_MOESM1_ESM.pdf-51-CYLD

Genes (100): DDX31, DHPS, DESI1, DDRGK1, DDX17, DDX60, DEPDC7, GSDME, DHX57, DENND1A, DDX54, DENND2D, DDX60L, DHX30, RIGI, DDX20, DHFR, DEXI, DIP2C, DHX9, DEPDC1, DGCR6L, DDX21, DDX47, DDX3Y, DEFB124, DDX11, DENND6A, DDR2, DENND5B, DIO3, DHX33, DECR1, DDX49, DDX39A, DGAT1, DDX43, DIAPH2, DENND4C, DEPTOR, DDX18, DDX56, DIDO1, DHDH, DHX37, DHRS13, DDO, DDX3X, DGKD, DHRS7, DENND4B, DHX34, DHCR7, DHRS7B, DIO2, DIAPH3, DENND1C, DHRS9, DHCR24, DHRS4, DHH, DHFR2, DHX32, DDX55, DDX5, DDX10, DDX1, DET1, DHRS2, DENND6B, DHRS3, DENR, DERA, DES, DHX36, PJVK, DDX46, DHODH, DGAT2, DEPDC1B, DHX8, DHRS12, DHX58, DDX52, DGKH, DDX23, UTP25, DENND2A, DHX15, DDX28, DEK, DFFA, DEPDC4, DGKI, DGKQ, DIP2B, DHRS1, DIAPH1, DEF6, DDX27
Column: 41698_2024_509_MOESM1_ESM.pdf-52-DDN

Genes (100): DMRT2, DNAJC9, DOT1L, DNAJC7, DMGDH, DOCK1, DMRTA2, DOCK2, DNPH1, DLG4, DNER, DOCK10, DMXL1, DNAJC15, DMRTA1, DNAH5, DNAH1, DNMT3B, DNAJC4, DOLPP1, DNAJC22, DOCK6, DLX5, DPEP1, DNAJC1, DNAJC27, DLX4, DOK1, DOK5, DNAJC21, DMD, SLC49A4, DKC1, DLX3, DLG5, DNAJB11, DPEP2, DPAGT1, DLL1, DNAJC14, DNAJC2, DLEC1, DMPK, DNPEP, DNAJB14, DOCK7, DOP1A, DNAH12, DNAAF5, DKK3, DNAH14, DNAJB5, DLL3, DLGAP1, DOHH, DNAJC5G, DMBX1, DLL4, DPCD, DNAAF3, DOCK11, DOC2A, DLGAP5, DNAJC6, DKK2, DNLZ, DLGAP3, DNAJC19, DNAJB4, DIXDC1, DOK2, DNAJB2, DNALI1, DNAJC18, DOK4, DNA2, DNAJB9, DOK3, DNAJC11, DOCK8, DMRT1, DNMBP, DLK2, DIS3, DLEU7, DOK6, DKK1, DNAJC12, DNTTIP2, DLC1, DOCK4, DNAL4, DNAJC5, DONSON, DNMT1, DNASE1L2, DMKN, DOCK9, DMC1, DNASE1L3
Column: 41698_2024_509_MOESM1_ESM.pdf-53-DIRAS3

Genes (99): DPP3, DPM3, DYNC1H1, DYNC1LI2, DUSP5, DYNLRB1, DPM1, DTYMK, DSN1, DUSP23, DPH3, DPH5, DUSP15, DVL2, DRD1, DTL, DUOXA1, DROSHA, DUOX1, DUSP1, DPP9, DPF3, EBF3, E2F5, DPYD, DUSP3, DYM, DUT, DUSP19, DST, DYNC1I2, DUSP2, DZANK1, DPY19L3, DTX1, EBAG9, DVL1, DYRK3, DYNC2LI1, DPYSL2, DSCC1, DSCAML1, DUSP18, E2F6, DUS2, E2F1, DUS4L, DYSF, DPYSL3, DTX2, DRD2, DPY19L1, DSG2, DPYS, DPH2, E2F8, DZIP3, DYNC1I1, DPP8, DTHD1, DUS3L, DYRK4, DUSP9, E2F3, DTNBP1, DPYSL4, EBF1, DYNLT3, DPY19L2, DUSP6, DRAM1, DPP4, DTWD2, DRGX, DTNB, DSC3, DTD2, E4F1, DVL3, DZIP1, EAF2, E2F7, DUSP26, DYNLL2, EBF2, DPM2, DYNLT1, DUSP12, DPT, DR1, DTNA, DTWD1, DUSP22, DUSP16, DUOX2, DTX3, EAPP, DPPA2, DSTN
Column: 41698_2024_509_MOESM1_ESM.pdf-54-DPF1

Genes (100): EDAR, EGR3, EBNA1BP2, EIF3L, EIF4ENIF1, EIF2S2, EHD3, EFNA3, EIF2S3, EFNA2, EFEMP1, EFS, ECSCR, ECH1, EIF5A, EEF2KMT, EHMT1, ECT2, EEF1A1, EHD4, EHD2, EDNRA, ECD, EGR2, EIF1AX, EIF2S1, EDA, EGLN1, EIF3M, EDIL3, EDRF1, EIF4G1, EFCAB6, EID1, EIF6, EFNB3, ELAVL4, ELAVL1, EHHADH, EFNB2, EFNB1, EFNA4, EIF4E3, EIF1, EDA2R, EFCAB14, EIF1B, EI24, ECEL1, EIF3I, EIF4EBP2, EDC3, EFEMP2, EIF4B, EDNRB, ELAC1, EIF4H, EIF5A2, EEF1AKMT1, EFNA1, EDEM1, EFR3B, EIF1AY, EIF3B, EIF5AL1, ECM1, EFHD1, EIF3J, ELAC2, EIF4A3, EIF4A2, EDEM2, EIF2AK1, EIF3G, EDN2, ECE2, EFHD2, EFR3A, EIF1AD, ELAVL2, EEF1E1, ECM2, EIF4EBP1, EED, EGFLAM, EFCAB13, EGFR, EBP, EFTUD2, EHF, EDC4, EIF2D, CLXN, EHBP1L1, EEA1, EIF2B5, EFCC1, EGFL7, ECHDC2, EGR1
Column: 41698_2024_509_MOESM1_ESM.pdf-55-EBF4

Genes (100): EPHB2, ENTPD7, EPB41L3, EPHX1, ELK1, ELFN2, EPRS1, EPAS1, EML6, ELK3, EMC10, EPHB1, ELMO1, ELL, ELMO2, EPHA3, ELMOD3, ENC1, EPM2A, EPHB4, EOGT, ELMO3, EPS8L2, EML2, EMID1, EPPK1, ELOVL2, EMC1, ENPP2, EML5, ELOVL4, EME1, EMILIN2, ENDOU, EMCN, ENDOV, ERAP1, ENPP5, EPCAM, EML3, EPHB3, ENGASE, ERAP2, EMX2, EPS15, ELL2, ENOX2, EPHA1, EMC6, EPB41L2, EPS8L1, EMILIN1, EMSY, EPHA4, ENDOD1, EPB41, EMILIN3, ENO2, ELF3, ERAL1, ENTPD1, EPSTI1, ENPP3, ENPP4, ENTPD3, ENO4, EPB41L4A, ELN, EMP1, EPC2, ENTPD5, EPS8L3, EMC2, EMC8, ENO1, ENDOG, EN2, EPHA2, ENTPD2, ELOVL6, EPM2AIP1, ENG, ELF4, EPC1, ERBB3, ENAM, EPS8, ELMOD1, EMC3, EPHX2, EPHB6, EMB, ELFN1, EMG1, ENTPD8, EPB42, SELENOI, ENPEP, ENPP6, ELMOD2
Column: 41698_2024_509_MOESM1_ESM.pdf-56-ELF2

Genes (100): ESR2, EXOSC7, FAF1, EYA4, ERVFRD-1, ESCO2, ERP27, F12, EXOSC3, EVI2A, ETAA1, ESD, EXOC1, F2RL1, EXOSC9, ETV6, EXOC2, ESPN, ERMP1, EVPL, EVA1B, ESYT3, ETFA, ERF, EXD1, ERCC2, F8A1, F2RL3, ERO1B, ETV4, ESRRA, ESM1, EXTL1, EYA1, ERCC3, EZH1, EXOC8, ESR1, F8, ETNK2, ERH, EXD2, EZH2, EVL, EVI2B, EXOSC1, EYA2, ERCC6L, F2R, EXOSC5, EXOC3, FAF2, EXOC3L2, ETV7, EXOC3L1, FAAP24, FADD, FABP5, EXOC7, FAHD2B, ERG, FAIM2, ETS1, FAHD1, FADS1, F10, ETFBKMT, ERCC4, F2RL2, ETS2, EXOSC2, EZR, EVC, ERGIC1, ETF1, FAH, ERLEC1, FABP4, EXO1, ERI1, ESRP2, ERV3-1, ERMAP, ERO1A, EVPLL, ERLIN1, FADS2, ERVV-2, FABP6, ESPL1, EXT1, ERMN, FA2H, FAAH2, EVC2, EXOSC4, EXOC6, ETFDH, F13A1, ERCC6
Column: 41698_2024_509_MOESM1_ESM.pdf-57-ERC2

Genes (99): FAM135A, FAM216A, FAM161B, FAM107A, FAM167A, FAM180B, FAM162A, CALHM5, FAM13B, INKA1, FAM3C, TASOR2, FAM171B, PRXL2A, GASK1A, FAM131A, GASK1B, FAM24B, FAM204A, FAM131C, TAFA5, ZBED11, RAMAC, FAM171A2, FAM227A, FAM228B, EEIG1, TOGARAM2, FAM110D, FAM124A, TAFA2, FAM25A, FHIP2B, FAM229A, NALF1, FAM180A, FAM171A1, FAM133A, RETREG3, FAM124B, FAM110B, FAM149A, FAM114A2, FAM178B, FAM117A, ERFE, FAM184A, FAM111B, HYCC2, FAM221A, FAM229B, FAM234A, FAM20C, FAM120A, INKA2, FAM20A, FHIP2A, CALHM6, ABRAXAS1, ARB2A, SLX9, FAM107B, NALF2, FAM110C, NIBAN2, SIRAL2, PHETA1, FAM181B, FAM161A, ALKAL2, ATOSA, NIBAN1, FAM228A, MIMS2, RETREG2, RTL8C, MINDY3, FHIP1B, FAM177A1, FAM111A, CIMIP2B, TOGARAM1, FAM193B, FAM193A, FAM174B, FAM149B1, FHIP1A, FAM234B, FAM13C, ENTREP2, FAM131B, FAM162B, FAM167B, EEIG2, PABIR3, FAM219B, MIMS1, PABIR1, PABIR2
Column: 41698_2024_509_MOESM1_ESM.pdf-58-FAM101B

Genes (99): FBXL16, FAT4, RUMY3, SINHCAF, FBH1, FBXO2, FANK1, SACK1D, FBXL15, FBLN2, FBXL17, RUMY4, FARSA, FAM8A1, FBP1, TENT5B, FBXO10, LRATD1, TSLIG3A, CYRIA, FAM89B, FASLG, FAM9B, FANCB, FBLN1, FBXL5, FBXO27, FBXL12, MINDY2, FBLN5, TLCD3B, TLCD3A, FANCC, FAM50B, FBXO16, FBLIM1, FBXL19, FAM43B, CIBAR1, FAM53A, FANCI, FAS, FAM86B2, RUMY2, FAM47A, FBXL7, RUMY1, FARSB, DIPK1A, TENT5C, DIPK1B, FBXO22, FAM47C, FBN3, FBXL3, FBXL18, CYRIB, SACK1H, FBXL13, FBXO25, FAM81A, FAT3, FASTKD3, FBXL22, FANCM, FAM76A, FANCD2, FAM78B, MINDY1, CIAO2A, FBXO3, SACK1G, FARP1, RIPOR2, FAM53B, DIPK1C, FBXO24, FAM9C, RIPOR3, PIMREG, FANCE, FANCG, FANCF, FBN2, SACK1B, FANCA, FBXL20, FAM47E, FBXO17, SACK1A, FAM47B, FAP, FANCL, FBP2, FAM89A, FASTKD2, FBXL4, FAR2, FAXDC2
Column: 41698_2024_509_MOESM1_ESM.pdf-59-FAM43A

Genes (98): FIBIN, FIS1, FBXO45, FDPS, FGFR1, FGF1, FGF10, FBXO42, FEN1, FJX1, FCER1A, FGL2, FGF9, FHDC1, FIZ1, FBXO48, FGA, FIBCD1, FCRLB, FGD1, FBXO46, FBXO33, FHOD1, FCRL3, FGB, FIGNL1, FCGR2B, FCHO2, FCN2, FEM1B, FCGBP, FGR, FBXW4, FECH, FCGR1A, FGD5, FLII, FLAD1, FHIT, FKBP5, FIG4, FCN1, FKBP1B, FGF18, FGF19, FBXO32, FKBP14, FHOD3, FCHO1, FGF16, FILIP1L, FGGY, FGF14, FGFBP2, FBXW9, FKRP, FIGN, FEZ1, FBXO43, FGFBP1, FILIP1, FGFR3, FBXO31, FCGRT, FERMT2, FGF7, FBXO5, FGFR1OP2, FLI1, FES, FCGR2C, FCGR3A, FCRL6, FDFT1, FGD4, FGD2, FHL1, FGF13, FCGR3B, FGD6, FCER1G, VEGFD, FKBP2, FLCN, FBXO9, FBXO8, FHL5, FGFR4, FH, FBXO41, FERMT3, FERMT1, FCHSD2, FBXO38, FIGNL2, FKBP4, FCGR2A, FKBP7
Column: 41698_2024_509_MOESM1_ESM.pdf-60-FBXO30

Paper: PMC10828394 (part 1 of 3)
